Paper: PMC3117832
Source: Rummagene, which extracts columns of genes from supplementary tables. Genes are given as human symbols even where the study used another organism, and not in the table's order.

Column: 1745-6150-6-22-S5.XLSX-H_sapiens_gene_network-Supplementary_Table_S7_Human_genes_used_to_construct_the_networks_to_illustrate_different_biochemical_pathways; 1745-6150-6-22-S5.XLSX-H_sapiens_gene_network-Unnamed_4
Caption: genes, please see Additional file 1 (Supplementary Figures S7, S8, and S9), Additional file **5**  Additional file 5Supplementary table S7. Table containing Homo sapiens genes used to construct the networks to illustrate different biochemical pathways  Click here for file
Genes (321): ACAA1, ACAA2, ACADL, ACADM, ACADS, ACADSB, ACADVL, ACAT1, ACAT2, ACLY, ACO1, ACO2, ACOX1, ACOX3, ACSL1, ACSL3, ACSL4, ACSL5, ACSL6, ACSS1, ACSS2, ADH1A, ADH1B, ADH4, ADH5, ADH6, ADH7, AKR1A1, ALDH1A3, ALDH1B1, ALDH2, ALDH3A1, ALDH3A2, ALDH3B1, ALDH3B2, ALDH7A1, ALDH9A1, ALDOA, ALDOB, ALDOC, ATP12A, ATP4A, ATP4B, ATP5F1A, ATP5F1B, ATP5F1C, ATP5F1D, ATP5F1E, ATP5MC1, ATP5MC2, ATP5MC3, ATP5ME, ATP5MF, ATP5MG, ATP5PB, ATP5PD, ATP5PF, ATP5PO, ATP6AP1, ATP6V0A1, ATP6V0A2, ATP6V0A4, ATP6V0B, ATP6V0C, ATP6V0D1, ATP6V0D2, ATP6V0E1, ATP6V0E2, ATP6V1A, ATP6V1B1, ATP6V1B2, ATP6V1C1, ATP6V1C2, ATP6V1D, ATP6V1E1, ATP6V1E2, ATP6V1F, ATP6V1G1, ATP6V1G3, ATP6V1H, BPGM, COX10, COX11, COX15, COX17, COX4I1, COX4I2, COX5A, COX5B, COX6A1, COX6A2, COX6B1, COX6B2, COX6C, COX7A1, COX7A2, COX7A2L, COX7B, COX7B2, COX7C, COX8A, COX8C, COXFA4, COXFA4L2, CPT1A, CPT1B, CPT1C, CPT2, CS, CYC1, CYP4A11, CYP4A22, DLAT, DLD, DLST, ECHS1, ECI1, ECI2, EHHADH, ENO1, ENO2, ENO3, FAU, FBP1, FBP2, FH, G6PC1, G6PC2, GALM, GAPDH, GCDH, GCK, GPI, HADH, HADHA, HADHB, HK1, HK2, HK3, IDH1, IDH2, IDH3A, IDH3B, IDH3G, LDHA, LDHAL6A, LDHAL6B, LDHB, LDHC, LHPP, MDH1, MDH2, MRPL13, MT-ATP6, MT-ATP8, MT-CO1, MT-CO2, MT-CO3, MT-CYB, MT-ND1, MT-ND2, MT-ND3, MT-ND4, MT-ND4L, MT-ND5, MT-ND6, NDUFA1, NDUFA10, NDUFA2, NDUFA3, NDUFA5, NDUFA6, NDUFA7, NDUFA8, NDUFA9, NDUFAB1, NDUFB1, NDUFB10, NDUFB2, NDUFB3, NDUFB4, NDUFB5, NDUFB6, NDUFB7, NDUFB8, NDUFB9, NDUFC1, NDUFC2, NDUFS1, NDUFS2, NDUFS3, NDUFS4, NDUFS5, NDUFS6, NDUFS7, NDUFS8, NDUFV1, NDUFV2, NDUFV3, OGDH, OGDHL, PC, PCK1, PCK2, PDHA1, PDHA2, PDHB, PFKL, PFKM, PFKP, PGAM1, PGAM2, PGAM4, PGK1, PGK2, PGM1, PGM2, PKLR, PKM, PPA1, PPA2, RPL10, RPL10A, RPL10L, RPL11, RPL12, RPL13, RPL13A, RPL14, RPL15, RPL17, RPL18, RPL18A, RPL19, RPL21, RPL22, RPL22L1, RPL23, RPL23A, RPL24, RPL26, RPL26L1, RPL27, RPL27A, RPL28, RPL29, RPL3, RPL30, RPL31, RPL32, RPL34, RPL35, RPL35A, RPL36, RPL36A, RPL36AL, RPL37, RPL37A, RPL38, RPL39, RPL3L, RPL4, RPL5, RPL6, RPL7, RPL7A, RPL8, RPL9, RPLP0, RPLP1, RPLP2, RPS10, RPS11, RPS12, RPS13, RPS15, RPS15A, RPS16, RPS17, RPS18, RPS19, RPS2, RPS20, RPS21, RPS23, RPS24, RPS25, RPS26, RPS27, RPS27A, RPS27L, RPS28, RPS29, RPS3, RPS3A, RPS4X, RPS4Y1, RPS5, RPS6, RPS7, RPS8, RPS9, RPSA, RSL24D1, SDHA, SDHB, SDHC, SDHD, SUCLA2, SUCLG1, SUCLG2, TCIRG1, TPI1, UBA52, UQCR11, UQCRB, UQCRC1, UQCRC2, UQCRFS1, UQCRH, UQCRQ

Column: 1745-6150-6-22-S5.XLSX-H_sapiens_gene_network-Unnamed_5
Genes (303): ACAA1, ACAA2, ACADL, ACADM, ACADS, ACADSB, ACADVL, ACAT1, ACAT2, ACLY, ACO1, ACO2, ACOX1, ACOX3, ACSL1, ACSL3, ACSL4, ACSL5, ACSL6, ACSS1, ACSS2, ADH1A, ADH1B, ADH4, ADH5, ADH6, ADH7, AKR1A1, ALDH1A3, ALDH1B1, ALDH2, ALDH3A1, ALDH3A2, ALDH3B1, ALDH3B2, ALDH7A1, ALDH9A1, ALDOA, ALDOB, ALDOC, ATP12A, ATP4A, ATP4B, ATP5F1A, ATP5F1B, ATP5F1C, ATP5F1D, ATP5F1E, ATP5MC1, ATP5MC2, ATP5MC3, ATP5ME, ATP5MF, ATP5MG, ATP5PB, ATP5PD, ATP5PF, ATP5PO, ATP6AP1, ATP6V0A1, ATP6V0A2, ATP6V0A4, ATP6V0B, ATP6V0C, ATP6V0D1, ATP6V0D2, ATP6V0E1, ATP6V0E2, ATP6V1A, ATP6V1B1, ATP6V1B2, ATP6V1C1, ATP6V1C2, ATP6V1D, ATP6V1E1, ATP6V1F, ATP6V1G1, ATP6V1G3, ATP6V1H, BPGM, COX10, COX11, COX15, COX17, COX4I1, COX4I2, COX5A, COX5B, COX6A1, COX6A2, COX6B1, COX6B2, COX6C, COX7A1, COX7A2, COX7A2L, COX7B, COX7B2, COX7C, COX8A, COX8C, COXFA4, COXFA4L2, CPT1A, CPT1B, CPT1C, CPT2, CS, CYC1, CYP4A11, CYP4A22, DLAT, DLD, DLST, ECHS1, ECI1, ECI2, EHHADH, ENO1, ENO2, ENO3, FAU, FBP1, FBP2, FH, G6PC1, G6PC2, GALM, GAPDH, GCDH, GCK, GPI, HADH, HADHA, HADHB, HK1, HK2, HK3, IDH1, IDH2, IDH3A, IDH3B, IDH3G, LDHA, LDHAL6A, LDHAL6B, LDHB, LDHC, LHPP, MDH1, MDH2, MRPL13, NDUFA1, NDUFA10, NDUFA2, NDUFA3, NDUFA5, NDUFA6, NDUFA8, NDUFA9, NDUFAB1, NDUFB1, NDUFB10, NDUFB2, NDUFB3, NDUFB4, NDUFB5, NDUFB6, NDUFB7, NDUFB8, NDUFB9, NDUFC1, NDUFC2, NDUFS1, NDUFS2, NDUFS3, NDUFS4, NDUFS5, NDUFS6, NDUFS7, NDUFS8, NDUFV1, NDUFV2, NDUFV3, OGDH, OGDHL, PC, PCK1, PCK2, PDHA1, PDHA2, PDHB, PFKL, PFKM, PFKP, PGAM1, PGAM2, PGAM4, PGK1, PGK2, PGM1, PGM2, PKLR, PKM, PPA1, PPA2, RPL10, RPL10A, RPL10L, RPL11, RPL12, RPL13, RPL13A, RPL14, RPL15, RPL17-C18orf32, RPL18, RPL18A, RPL19, RPL21, RPL22, RPL22L1, RPL23, RPL23A, RPL24, RPL26, RPL26L1, RPL27, RPL27A, RPL28, RPL29, RPL3, RPL30, RPL31, RPL32, RPL34, RPL35, RPL35A, RPL36, RPL36A, RPL36AL, RPL37, RPL37A, RPL38, RPL39, RPL3L, RPL4, RPL5, RPL6, RPL7, RPL7A, RPL8, RPL9, RPLP0, RPLP1, RPLP2, RPS10, RPS11, RPS12, RPS13, RPS15, RPS15A, RPS16, RPS19, RPS2, RPS20, RPS21, RPS23, RPS24, RPS25, RPS26, RPS27, RPS27A, RPS27L, RPS28, RPS29, RPS3, RPS3A, RPS4X, RPS4Y1, RPS5, RPS6, RPS7, RPS8, RPS9, RPSA, RSL24D1, SDHA, SDHB, SDHC, SDHD, SUCLA2, SUCLG1, SUCLG2, TCIRG1, TPI1, UQCR11, UQCRB, UQCRC1, UQCRC2, UQCRFS1, UQCRH, UQCRQ

Column: 1745-6150-6-22-S5.XLSX-H_sapiens_gene_network-Unnamed_7
Genes (320): ACAA1, ACAA2, ACADL, ACADM, ACADS, ACADSB, ACADVL, ACAT1, ACAT2, ACLY, ACO1, ACO2, ACOX1, ACOX3, ACSL1, ACSL3, ACSL4, ACSL5, ACSL6, ACSS1, ACSS2, ADH1A, ADH1B, ADH4, ADH5, ADH6, ADH7, AKR1A1, ALDH1A3, ALDH1B1, ALDH2, ALDH3A1, ALDH3A2, ALDH3B1, ALDH3B2, ALDH7A1, ALDH9A1, ALDOA, ALDOB, ALDOC, ATP12A, ATP4A, ATP4B, ATP5F1A, ATP5F1B, ATP5F1C, ATP5F1D, ATP5F1E, ATP5MC1, ATP5MC2, ATP5MC3, ATP5ME, ATP5MF, ATP5MG, ATP5PB, ATP5PD, ATP5PF, ATP5PO, ATP6AP1, ATP6V0A1, ATP6V0A2, ATP6V0A4, ATP6V0B, ATP6V0C, ATP6V0D1, ATP6V0D2, ATP6V0E1, ATP6V0E2, ATP6V1A, ATP6V1B1, ATP6V1B2, ATP6V1C1, ATP6V1C2, ATP6V1D, ATP6V1E1, ATP6V1E2, ATP6V1F, ATP6V1G1, ATP6V1G3, ATP6V1H, BPGM, COX10, COX11, COX15, COX17, COX4I1, COX4I2, COX5A, COX5B, COX6A1, COX6A2, COX6B1, COX6B2, COX6C, COX7A1, COX7A2, COX7A2L, COX7B, COX7B2, COX7C, COX8A, COX8C, COXFA4, COXFA4L2, CPT1A, CPT1B, CPT1C, CPT2, CS, CYC1, CYP4A11, CYP4A22, DLAT, DLD, DLST, ECHS1, ECI1, ECI2, EHHADH, ENO1, ENO2, ENO3, FAU, FBP1, FBP2, FH, G6PC1, G6PC2, GALM, GAPDH, GCDH, GCK, GPI, HADH, HADHA, HADHB, HK1, HK2, HK3, IDH1, IDH2, IDH3A, IDH3B, IDH3G, LDHA, LDHAL6A, LDHAL6B, LDHB, LDHC, LHPP, MDH1, MDH2, MRPL13, MT-ATP6, MT-ATP8, MT-CO1, MT-CO2, MT-CO3, MT-CYB, MT-ND1, MT-ND2, MT-ND3, MT-ND4, MT-ND4L, MT-ND5, MT-ND6, NDUFA1, NDUFA10, NDUFA2, NDUFA3, NDUFA5, NDUFA6, NDUFA7, NDUFA8, NDUFA9, NDUFAB1, NDUFB1, NDUFB10, NDUFB2, NDUFB3, NDUFB4, NDUFB5, NDUFB6, NDUFB7, NDUFB8, NDUFB9, NDUFC1, NDUFC2, NDUFS1, NDUFS2, NDUFS3, NDUFS4, NDUFS5, NDUFS6, NDUFS7, NDUFS8, NDUFV1, NDUFV2, NDUFV3, OGDH, OGDHL, PC, PCK1, PCK2, PDHA1, PDHA2, PDHB, PFKL, PFKM, PFKP, PGAM1, PGAM2, PGAM4, PGK1, PGK2, PGM1, PGM2, PKLR, PKM, PPA1, PPA2, RPL10, RPL10A, RPL10L, RPL11, RPL12, RPL13, RPL13A, RPL14, RPL15, RPL17, RPL18, RPL18A, RPL19, RPL21, RPL22, RPL22L1, RPL23, RPL23A, RPL24, RPL26, RPL26L1, RPL27, RPL27A, RPL28, RPL29, RPL3, RPL30, RPL31, RPL32, RPL34, RPL35, RPL35A, RPL36, RPL36A, RPL36AL, RPL37, RPL37A, RPL38, RPL39, RPL3L, RPL4, RPL5, RPL6, RPL7, RPL7A, RPL8, RPL9, RPLP0, RPLP1, RPLP2, RPS10, RPS11, RPS12, RPS13, RPS15, RPS15A, RPS16, RPS17, RPS18, RPS19, RPS2, RPS20, RPS21, RPS23, RPS24, RPS25, RPS26, RPS27, RPS27L, RPS28, RPS29, RPS3, RPS3A, RPS4X, RPS4Y1, RPS5, RPS6, RPS7, RPS8, RPS9, RPSA, RSL24D1, SDHA, SDHB, SDHC, SDHD, SUCLA2, SUCLG1, SUCLG2, TCIRG1, TPI1, UBB, UQCR11, UQCRB, UQCRC1, UQCRC2, UQCRFS1, UQCRH, UQCRQ
